Paper: PMC8558507
Gene lists read by software from the paper's tables and supplementary files (Rummagene). Names were converted to human gene symbols, whatever the organism studied; row order is not kept.

Column: ijgm-14-7259.nxml--Gene_Markers
Caption: variety of immunological markers in LUAD and LUSC using the TIMER and GEPIA databases (**Table 1**)  Correlation Analysis Between KDM5A/B/C and Markers of Immune-Infiltrating CellsPCD8ACD8BCD3DCD3ECD2CD19CD79ACD86CD115(CSF1R)CCL2CD68IL10INOS(NOS2)IRF5COX2(PTGS2)CD163VSIG4MS4A4ACD66 b(CEACAM8)CD11b(ITGAM)CCR7KIR2DL1KIR2DL3KIR2DL4KIR3DL1KIR3DL2KIR3DL3KIR2DS4BCDA‐1(CD1C)BDCA‐4(NRP1)CD11c(ITGAX)T‐bet(TBX21)STAT4STAT1IFN‐γ(IFNG)TNF‐α(TNF)GATA3STAT6STAT5AIL13BCL6IL21STAT2IL17AFOXP3CCR8STAT5BTGFβ(TGFB1)PD‐1(PDCD1)CTLA4LAG3TIM‐3(HAVCR2)GZMB
Genes (40): BCL6 CCL2 CCR7 CCR8 CD163 CD19 CD2 CD3D CD3E CD68 CD79A CD86 CD8A CD8B CTLA4 FOXP3 GATA3 GZMB IL10 IL13 IL17A IL21 IRF5 KIR2DL1 KIR2DL3 KIR2DL4 KIR2DS4 KIR3DL1 KIR3DL2 KIR3DL3 LAG3 MS4A4A OCA2 STAT1 STAT2 STAT4 STAT5A STAT5B STAT6 VSIG4
